Gene lists read by software from the paper's tables and supplementary files (Rummagene). Names were converted to human gene symbols, whatever the organism studied; row order is not kept.

Genes (10): CRBN, DCAF1, DCAF11, DCAF15, DCAF16, DDB1, FBXO22, KEAP1, RNF114, UBA7
Column: v1.xml-Table_1-E3_ligase

Paper: PMC12912787
